Paper: PMC4102467
Gene lists read by software from the paper's tables and supplementary files (Rummagene). Names were converted to human gene symbols, whatever the organism studied; row order is not kept.

Column: pone.0101670.s001.xlsx-Supplementary_Table_1-Unnamed_0
Caption: potential knockouts for the whole genome across the NCI-60 can be readily found in **Table S1**  Homozygous, amino-acid changing, putative protein-function-affecting genetic variants present in the NCI-60, and absent in the 1000 Genomes and ESP5400. The full-length version of Table 1.(XLSX)  Click here for additional data file
Genes (1196): SETX, CYP2U1, FEZF2, CPT2, GALNT13, OSBPL11, DCAF8, GPAM, POLR3A, ACE, PCNT, GP2, TRIM72, TCN1, LAMA5, USP28, CER1, ORAI3, CYB5R4, PPP2R1A, SUSD1, PEX19, NR1D2, EPB41L4B, GRIN2D, MYO15A, MICALL2, CYP26C1, OR1I1, LHX3, TENT5D, POSTN, OR5L2, DOLK, NUP153, WRN, PDZRN4, KDM4B, GABRP, CYYR1, ETFB, DAB1, KEL, COL5A2, OR1D2, N4BP2L2, UBR2, CCDC22, JPH4, BHLHE40, PDE4B, PTDSS1, ZNF606, FAM151A, TBC1D23, ERLEC1, DHCR7, PRSS53, PPARD, HELZ, TCF20, EPHA3, BRF2, AFF2, MAP3K5, ABCA3, TCP11, TNIP1, ELFN2, DDIT4L, ATP2B1, MALT1, AMER1, TPST2, RHOH, KCNV1, PCBP3, TTC23, PCDHA4, DIDO1, PRKAA2, MTUS2, BCL2L12, APEX2, MLH1, ZBTB1, IRAK3, MAGEB10, GAL3ST4, GJB4, PRKCG, ARID1A, HSD3B7, PIWIL2, FLOT2, ARHGAP36, PLG, PRPS1, MPST, SNRNP48, QPCTL, USP29, MYCL, NSMF, LCP1, MTREX, COL4A5, CFAP74, ATP8B2, TOPORS, PRRG1, OPCML, OR52W1, DNTT, ZIM3, PHKA2, SLC18A1, UGGT2, SPZ1, PNPLA8, SFRP2, PCDH15, MBD2, PRAG1, EDEM3, PIM2, BANK1, AR, MCOLN3, COL4A1, SLC6A17, TKTL2, COL27A1, APC, LETM2, SH3BGR, RELCH, PPP2R3A, CHMP2A, PDYN, XAF1, CREBBP, TRPC5, PKD1L2, RSRC2, GLIS3, SPATC1L, DHRS3, PLXNA3, COL14A1, ITPKC, CCDC27, QRICH2, FLNB, ASCC3, PLA2G3, BACH2, CDH4, FRMPD4, PTPRS, SPEM2, ATP6V0C, CD109, CWH43, BNC2, GRIA4, KLHL9, THBS2, PTPN11, LANCL3, VPS18, ZC3H13, NIPAL2, AGO4, EGFLAM, ZNF816, PPP1R3A, CILP2, HDX, EPHB2, PDE4C, AXL, SORCS3, KRT24, RDH8, OTUD5, SLC2A4RG, SLU7, ALDH4A1, APCS, NAA10, ST8SIA3, PABIR3, PCNX1, ZNF136, PRNP, AGK, PRICKLE3, COL12A1, NPHP3, TTC39B, NBN, RPS6KA3, WDFY2, OSBPL10, TIMM22, ITGBL1, CA5B, GABRA6, IGSF1, AWAT1, GSTO1, PBRM1, CREB3L3, CARD8, USF3, ABCC8, CSF3R, ZCCHC13, QTRT1, AKAP3, CCNB3, STARD8, ZNF582, TPD52L3, CYLD, LRRK2, COL15A1, EMP1, LRRC14, PTK2B, PAX6, PTPRK, TRIM22, PGLYRP3, OR5M9, KRAS, BTG4, APPL1, BCOR, TFIP11, AKNA, CYP4F22, PEX16, COL19A1, SIGLEC14, FRMPD1, ZNF382, PSMC2, CFAP300, TMEM196, HDAC2, POGLUT2, KLHL13, UMODL1, GPR50, GARIN4, CDH7, RLIG1, SYNE2, MED28, C5AR2, ENTPD5, CTPS2, TYR, ACVR2A, CDKL5, TLR8, CLGN, NPFFR2, CYP26A1, UBE2J1, GDPD4, DCLRE1A, MATK, DNAH8, ACTRT1, PKDREJ, YY2, MCM3AP, FRMD7, ERICH3, CEP70, SMC3, SMAD4, PABPC5, LUZP4, DIP2C, SPEN, ADNP2, ZSCAN21, EPS8L3, DOT1L, ZNF644, MAGEE2, CELA1, GRIA3, FBXW8, TEKT3, BRIX1, STOML2, OR1J2, FOXR1, KLHL4, TRIM65, WDR72, KLHL36, MYO1C, CNKSR3, ZSCAN29, ZNF366, PKD2L1, NAT10, BMAL2, FETUB, ZNF148, PNPLA5, TEK, HUWE1, SLC6A15, GLYCTK, RNF43, ACVR1, TTF1, SLC6A4, ATP6V0A1, SETD2, VIM, ING2, BMP6, LRRC7, CDKL2, KLHL1, MYOM2, AP1B1, FLT3, GRTP1, SORL1, FPGT, CSMD3, ATRX, FLCN, PITPNM1, ZNF438, OR5K3, MED12, MYOF, HNF1A, MIA2, NPR2, TINF2, LRRC32, TMEM144, NPAP1, DICER1, NEXMIF, CDK20, PRKCB, ANO10, SPEF2, NUP210, ODAD3, PEX14, CYTH4, TP53, WFIKKN2, DIRAS1, CRYBG2, PSKH2, TRPM6, MYB, MYH3, FRMD6, PTEN, SLC13A5, ZBTB7C, MFSD11, MED23, EAF1, C8A, ITGB6, KIAA1217, ACER1, VCF2, TMEM161B, MCF2, NDUFB10, OR5K4, SENP7, CNTNAP2, GRIPAP1, CD83, DPCD, GSTM2, RNF111, CBX2, LHX8, HEPH, MYADM, AVPR2, OPA3, JUNB, MAGEA11, IRS4, MYH2, TSHZ3, OR52D1, AFDN, OR10S1, ACE2, SYNE1, TTLL12, OR52E4, NLRP2, TMEM255B, CD163, OR52N1, TMEM94, ARSF, PRR16, ABCA10, PHC2, RASGRF1, SPG11, NYX, WSB1, CHAF1A, MTHFD1, XIRP1, NCAN, JAK2, MAPKAPK3, XPO4, ABCA4, ATP7A, SSRP1, MAEA, FAM199X, DNAJB12, PRIMA1, OFD1, OR2T11, LIM2, MYH6, POF1B, GKAP1, DUSP6, SPG21, CPXM2, PLXNB2, PIK3R2, PELO, ALPL, NUTM1, SIGLEC9, ITGA2B, CAPN12, ZBTB11, NMT1, ATP6V1G1, SGCG, ST6GALNAC6, DST, KRTAP13-4, RRP8, RETNLB, UBN1, RUNX3, BEND2, EDEM1, NHS, NLGN4X, ITIH5, SUPV3L1, SEMA3G, F10, DCLK1, CCDC34, XCR1, PSMB11, ADGRL2, DPF2, RALY, LPAR4, KL, DLG3, CCNL2, ZNF711, MRRF, CFAP77, GRIK4, ARID5B, G2E3, PBLD, TMBIM6, TMPRSS15, CRYL1, ASAH2, LINGO2, PNLIPRP1, ZNF701, PTPRD, PHLDB2, WNK3, RYR1, GPALPP1, ATP2B3, SLC5A11, EPS15L1, SRRM2, DKK2, PEG3, COA4, GGPS1, OR6A2, SUPT6H, MGAT1, BLK, UBL3, ODAD2, HP1BP3, GUCY2F, PRKD3, TCEAL1, SRA1, NDST3, MAGEC2, SERPINI2, USP54, EDA2R, IZUMO2, COL1A1, FAAH2, TMEM187, SLC26A9, F11, WWC1, TDRD5, ZNF703, CACNA1F, MTM1, MPDU1, CASP5, KRT28, TSEN15, TUSC2, REXO1, BSN, VWF, LARS1, TIAM1, UCK1, SLC22A17, SLC14A2, AKAP4, MAGEC3, TSSC4, MTMR4, ABCC3, GPR142, SLC47A2, TTF2, FREM2, CLTC, ADCK2, TBX22, FPR2, AMOT, DCX, WWP2, SPTBN4, UQCR11, ELF5, MMP25, CFAP52, KMT5B, NAV3, SLC22A14, TMEM225, ZNF584, ATP9B, TRMT2A, BBS10, ZNF365, SMARCE1, SMC5, SYTL5, XIRP2, SCAF1, P4HTM, RASA3, CDH24, SH3TC1, GLI3, ZNF764, TMEM252, DIPK2B, RASGRF2, MUC15, ARID3A, SLC34A2, TSHZ1, ZNF630, MAOB, ZMYM3, GPLD1, CENPB, DDO, TMPRSS4, BLTP3A, DNASE1L2, NCDN, BRAF, TBC1D2, RIPK4, RNH1, OR5AC2, FANCM, FAM47A, IL22RA1, RB1, VN1R1, TCF4, TDP1, TNNT1, FCN3, STAT2, NDP, GPRASP1, REPS1, GPC3, CNTLN, CPAMD8, EPHA2, SLC6A3, BMX, SMG6, LHFPL1, KCNMB3, EP300, THBS4, ESX1, MID2, LTN1, PTK2, MDN1, TPP1, PHLDB1, ARHGAP22, MAGEB3, ACTL9, IFNK, OR52J3, ABCD1, NCBP3, ATP2A3, VASP, NLRP9, MYO5B, LDHA, AGRP, ABTB3, FGL2, LRRC3, SEMA3D, DRC8, PLEKHG4, KCNJ8, RNF113A, EPOR, TBC1D32, MSR1, POU2F1, FGD1, RTTN, H6PD, USH2A, DCHS2, RPGRIP1L, CYLC1, CACNB2, RIC8A, GPRC5C, ZNF14, SCO2, KRTAP1-5, ANO7, CCR2, CCDC120, SHROOM2, AHNAK, SUGP2, KRI1, SERPINA7, SGK1, ZNF347, GRIN2A, ALAS2, PPEF1, PLEKHA5, SPAG9, FCAR, TMEM200A, AGRN, KLRG1, ACSL4, INSM2, TMEM255A, PAK3, PREX2, CPXCR1, CMTR2, BEX5, NBEAL1, PTPRF, SLC39A14, NT5C1A, TMC5, CD226, FDFT1, OGT, RASSF6, GRP, PDS5B, SOX3, ASCL3, BRWD3, CIROZ, RASA1, SCRN3, OXA1L, ZFTRAF1, POLE, CSMD2, GLUD2, SDR16C5, OPHN1, BICC1, NUCB1, PPARGC1B, PHIP, OR4S2, DPP7, AQP8, FAM91A1, GJB1, TMEM132D, IGFALS, SACS, HMGN4, MAP7D3, MYEF2, SPNS1, OR7C1, LAMC1, PRKACG, MYC, DDX3Y, SPHKAP, WWTR1, PTPN14, MYH15, FCGBP, SLC6A6, SAFB2, SPTA1, LIG1, SH3PXD2B, RNF214, WNT7A, CLMP, KLHDC7B, ATP6V0D1, FOXA3, SALL3, MMP1, TPI1, ALDH1L1, SFI1, GPSM1, OTOA, HCRTR1, ARHGAP12, GZMA, MBP, SLFN5, DCAF4L2, ZFYVE27, CHODL, MCPH1, SEC24A, ZNF581, TCN2, ZNF121, ADGRF1, RTN1, NLRP7, LRRIQ1, PCDH19, PHEX, RTKN, TDRD1, WSCD2, XYLT1, CASQ2, ATP7B, ABHD12B, SLC2A5, FBXO30, ANGPT2, LAD1, ATXN7L3, MIGA1, MYO1G, CLEC14A, CCR5, FATE1, BCORL1, DNAH14, CLDN2, SYNJ1, OR1A1, ST18, LDB2, ADAM12, TFE3, USP9X, ARHGAP4, ITGAE, PARP16, IL17RE, BAHD1, SLC38A5, FSAF1, TAF3, TPD52L1, OR1A2, CCDC7, SLMAP, EXPH5, FHL1, MAGEE1, GFOD1, SYNPO2, DBNL, SYN1, TUBGCP5, MAGEC1, MRPS34, ADAM30, COPS4, UBE2U, NF2, FASTK, ZBTB40, GAB3, ANK3, GOLGB1, ZNF70, ZNF418, SCN3A, PDZD7, CUL3, OR10K1, SEC24D, AMPD1, ABL1, TEX14, SLC35F3, AK5, AHCYL1, CAMLG, DDX53, SPAG6, SRPK3, ADAMTS15, ARHGEF6, PPIP5K2, SAMD3, PCDH20, WDR90, ABCB1, LANCL1, RAPGEF3, OTUD6A, TUSC3, B4GALNT4, SLITRK1, CALCA, ARHGEF17, CLCA4, NPY5R, COL16A1, PELI2, MS4A10, SH3GL1, HTR2C, RXFP2, KCNQ5, TJP1, RARS2, ENPP1, SLC6A14, ALPK2, CPE, SLC6A20, OR8D4, PCDH9, SLF2, GDF15, ZC3H4, SLCO1B1, RET, AQR, FAM120AOS, OCA2, VCAN, ARMCX2, PNPLA4, SUSD3, IL16, CDKN2A, UBR5, DNAH9, PRKACB, PLS3, NLRP4, NRAS, INPP5E, NLRP13, RBM10, VHL, LAMA1, ZNF326, QSER1, PTH2, UVRAG, ERMP1, CFAP47, KLHL34, JCAD, IGSF21, VSIG4, MSRA, PSMC3IP, PASD1, TARS3, CCS, HTR4, CNR2, JADE3, MRTFB, FAM194C, ZBTB33, GARIN3, KLF8, SNX30, PRMT2IP, HS6ST3, CRNKL1, TES, KANK4, PALM2AKAP2, MED14, MPPED2, SLITRK4, CPT1C, HKDC1, DNAH5, CDCP2, OR5D14, COL3A1, KCNK10, MYH4, ARHGEF38, CPB2, LY9, AKAP5, CHI3L2, TLR5, TAF7L, ZNF527, ACRV1, C12orf60, KRT15, IGSF8, RPGR, ZZEF1, ZNF473, PTK7, UBASH3B, SH3PXD2A, COL4A3, SMARCA4, SIX5, SLITRK3, ELOA, SLC31A1, ZNF474, GOT1, NAP1L2, GTF3C1, PAPPA2, ATP2A1, DOK2, OR52N5, POC1A, TRPM7, OR4D2, PODNL1, OR51F2, DNAH2, OSBP2, RADX, CNTN1, NHERF4, OVGP1, PNCK, SCUBE2, RHBG, PLEC, TTC33, ATF7IP, COL8A2, ERBB4, ZBTB25, FMO5, HERC3, ADGRF4, APLNR, OR4C11, SREBF1, ZC3H14, PPP1R16A, LMBR1L, CNTN4, HMCN1, DYNC1I1, OLFM4, KEAP1, CELF3, CLRN3, GTSF1, PLXNB3, ARGFX, FSTL5, HEPACAM2, PLA2G4C, E2F7, CARMIL3, CYP4F11, TLL2, TECTA, EGFR, OR4D1, OR2T1, SASH3, LDLRAD4, EPHA7, DHDH, CNGA2, SERPINB7, ERC1, CLCN4, TAS2R8, IL12RB2, ADCY9, KNL1, NOTCH3, TGFBR3, NCOA5, DMD, ADGRG4, RC3H2, TRAF1, HSPG2, RP1, SLC24A2, ARMCX3, KISS1R, CEP97, SEMA5B, TRIO, MACROD2, HCFC1, AUTS2, RELN, SPAG17, OR5B3, DYRK4, ZNF774, HTR3E, SEC14L4, LIF, NFXL1, NLRP3, PRODH2, OR2C1, PXYLP1, PJA1, FAT4, ITM2B, ANKS3, IDS, PDE10A, PALLD, ADAMTS14, NTNG1, LAMB2, SERPINB8, OR56B1, TEKT5, ADAM33, ZNF280A, LRRC17, TENM1, SLC7A3, ADAMTS8, FANCB, SMIM21, RIMBP2, PDZD2, FAM111B, PALM, TNRC6A, GUCY1A2, CASP10, METTL3, HES5, ZNF449, PLPP3, DRC4, ARSH, NCKIPSD, SP140, SIGLEC5, PHKA1, F8, ITGAX, OPN4, LLGL2, OR4A16, C9orf72, HDAC1, CDH18, MARK3, PNLDC1, TDRD3, CRB1, SPINK6, PALD1, NRDE2, LAMA4, VTN, BRINP3, FRY, SATL1, FLT1, ELF1, PIGG, TAF15, TRAPPC8, LRRFIP2, RPL13A, EVI2A, CRYGS, LRRTM3, ABCC11, NDST4, UNC13B, MYH1, RTF1, RAPGEF2, LRIT2, TRO, UBAC2, LRRN2, LMBRD2, ILK, PSMD7, FBXL3, POU2F2, RAVER2, GJB6, SP8, WT1, KLHL15, ZNF169, VTI1A, KCNH5, FKBP8, ZSWIM3, GLIS1, NTNG2, KRT79, ASTE1

Column: pone.0101670.pdf-1-Unnamed_0
Genes (17): TSC1, ABL1, TET2, NOTCH2, MLH1, NCOR1, ARID1A, SMARCB1, MSH2, KDM6A, TP53, SETBP1, BAP1, CDH1, NF1, ATM, ACVR1B

Column: pone.0101670.pdf-3-dGene_name
Genes (26): HTRA2, DNMT3B, GTF3C4, SLC22A16, MCM2, TET2, CTNNA2, STAT2, MUS81, DFFB, BRAF, SETD2, ABCC10, HDAC10, SLC12A8, RAD52, TNFSF11, ABCC2, SLC17A9, IDH1, BRIP1, JAK3, MORF4L1, POLD1, IGF1R, UNC5B
